Paper: PMC3884689
Gene lists read by software from the paper's tables and supplementary files (Rummagene). Names were converted to human gene symbols, whatever the organism studied; row order is not kept.

Column: v1.xml-Table_2-Gene_Symbol
Genes (22): OXA1L, ALDH1A2, MAN2A1, ARIH2, DYRK3, TIE1, GSTP1, RAF1, KPNB1, JAK1, METTL3, RETREG3, RPS27A, GTF2A2, GATM, PTK2, ACADL, DIS3, SRSF2, KDM1B, PLK4, TRAPPC3
